Paper: PMC10645335
Gene lists read by software from the paper's tables and supplementary files (Rummagene). Names were converted to human gene symbols, whatever the organism studied; row order is not kept.

Column: pone.0293465.s009.docx-0-Biomarker
Caption: Fig 3 and **S4 Table**  Plasma samples from the STABILITY trial that were below LLOQ and above ULOQ of the CVD-21 assays.(DOCX)  Click here for additional data file
Genes (17): ADM, CHI3L1, CST3, GDF15, HGF, IL6, KITLG, MMP12, PLAUR, REN, SPON1, SPP1, TFF3, TNFRSF10B, TNFRSF11B, TNNI3, VEGFD

Column: pone.0293465.s011.docx-0-Assay
Caption: **S6 Table**  Reference values of QC1 and QC2 for the biomarker assays included in the CVD-21 panel.(DOCX)  Click here for additional data file
Genes (18): ADM, CHI3L1, CST3, GDF15, HAVCR1, HGF, IL6, KITLG, MMP12, PLAUR, REN, SPON1, SPP1, TFF3, TNFRSF10B, TNFRSF11B, TNNI3, VEGFD

Column: pone.0293465.s008.docx-0-Assay
Caption: **S3 Table**  The table shows results from all relative error as average CV%, maximal absolute accuracy percent and average accuracy percent.(DOCX)  Click here for additional data file
Genes (16): ADM, CHI3L1, CST3, FGF23, GDF15, HGF, IL6, KITLG, MMP12, PLAUR, REN, SPP1, TFF3, TNFRSF10B, TNFRSF11B, VEGFD

Column: pone.0293465.s010.docx-0-Unnamed_0; pone.0293465.s013.docx-1-Biomarker
Caption: Fig 4 and **S5 Table**  Mean and median accuracy and intra-CV of QC1 and QC2 for the 28 runs of 56 plates in the clinical validation study.(DOCX)  Click here for additional data file
Genes (19): ADM, CHI3L1, CST3, FGF23, GDF15, HAVCR1, HGF, IL6, KITLG, MMP12, PLAUR, REN, SPON1, SPP1, TFF3, TNFRSF10B, TNFRSF11B, TNNI3, VEGFD

Column: pone.0293465.s006.docx-0-Biomarker
Caption: **S1 Table**  The biomarkers included in the CVD-21 panel and in which 96-plex PEA panel that they are included in.(DOCX)  Click here for additional data file
Genes (14): ADM, CHI3L1, FGF23, GDF15, HGF, IL6, KITLG, MMP12, PLAUR, SPP1, TFF3, TNFRSF10B, TNFRSF11B, VEGFD

Column: pone.0293465.s007.docx-0-Biomarker
Caption: **S2 Table**  Analysis summary of sensitivity parameters for all assays in the CVD-21 panel.(DOCX)  Click here for additional data file
Genes (13): ADM, FGF23, GDF15, HGF, IL6, KITLG, MMP12, REN, SPP1, TFF3, TNFRSF10B, TNFRSF11B, VEGFD

Column: pone.0293465.s013.docx-0-Biomarker
Caption: S7 and **S8**  Descriptives of biomarkers in patients with or without (A) MCE or MACE, or (B) cardiovascular (CV) death or hospitalization for heart failure (HF hosp) or myocardial infarction (MI) in the STABILITY validation study.(DOCX)  Click here for additional data file
Genes (16): ADM, CHI3L1, CST3, GDF15, HAVCR1, HGF, IL6, KITLG, MMP12, PLAUR, REN, SPP1, TFF3, TNFRSF10B, TNFRSF11B, VEGFD
